Paper: PMC11178519
Source: Rummagene, which extracts columns of genes from supplementary tables. Genes are given as human symbols even where the study used another organism, and not in the table's order.

Column: CTM2-14-e1723-s002.xlsx-STab_3_WES_mutations_screen-Hugo_Symbol
Genes (2251): RTCA H4C8 ZSCAN22 MSH3 LCE2A NDUFB6 NSG1 NR0B2 AGXT CDIPT GRIA4 OPLAH AMBN TTC3 DOCK5 SDS NCKAP1 BRINP3 DDX42 CFAP100 THG1L DZIP1 BCAT1 CUL4B PSAT1 KCTD11 ZNF154 ARHGAP21 UACA FAM20C DNAH5 OR4C6 DUSP9 SPAG5 CMIP GPR12 PHTF2 SUGT1 ERAP2 CNDP2 ADAMTS14 TMEM121 LYZ SOX5 DCBLD2 CCDC78 EBF3 SLC18A2 ERVV-2 RNF4 HAND2 GHR BCL2 MAFB PENK REG1A C20orf96 NT5C1B TACC3 FBXL22 PNPLA6 ZP1 TMEM215 WFIKKN2 B4GALT3 MUC20 NLRP12 EMX1 LAMA1 JAK3 FRMD4B LDLRAD1 NCF4 GID8 CACNB4 PCLO DYNC1LI2 HDAC9 TET3 LRATD2 POU4F3 ASPA SNX27 A1BG NF1 OLFM4 HGD PCDHAC1 CYTH3 DEK FLI1 CIITA ZNF638 KCNH8 ZNF25 AIMP1 GPR6 COL7A1 SLC4A3 KIDINS220 TRAPPC9 HDAC5 PLEC TBX15 GPT2 NFATC1 TRPC5 AKR1B10 SYK CREB3L2 INPP5D TMEM126A SLC67A1 CHD3 NPHS1 TENM1 TBPL2 IMMP2L CNTN4 LRRC8E ECT2 DYDC2 CYFIP1 ZDHHC13 ANK2 LVRN CCDC39 MYO9B SMCO1 NSUN3 KLHDC8B THRB MORC1 PLAU CDH11 CHTF18 FBXO40 ANXA13 FERRY3 ZNF611 PFN1 THBS4 CHSY3 HEATR1 WDR48 DQX1 ICE1 ZNF185 OR4K14 GSTM4 SIGLEC9 SCUBE2 ABCA2 IDH1 SLC39A1 REPIN1 COL12A1 CYLC2 ZNF548 DMD PDXDC1 A2M IGSF10 CDC123 SERPINB7 SOWAHA MYH6 VAX2 ARHGEF38 ITGA6 DNAAF5 SKIL GGTLC2 SLC37A2 CTSB HNF4A DNAH11 CDCP1 RBMXL1 LLPH WHAMM ADTRP MYH11 ADAMTS19 ARHGEF16 TSKU SPINK5 NDUFS1 KLK13 SPDEF PTPRM DPP10 CLCN5 EXOC4 RAG1 SPSB3 C19orf38 MEGF10 COL22A1 LRFN1 ITPRIPL2 FIG4 SLC1A6 LEMD2 MDGA2 PTPRN2 CHIA SMARCAL1 SYNPO TMPRSS15 STAB1 PDLIM7 MACC1 TRIM6 PTCHD3 CPNE7 S1PR1 COL4A6 SORCS2 JOSD1 TCOF1 MYT1L LAMB2 AMT PKD1L3 PRKCG KCNQ1 NT5C3B SH3RF3 VWCE FMO5 NIN POMT2 RPS11 GBE1 CSMD2 KIF13B MAN1C1 SLC30A8 HOXB8 NUP42 ZNF280C SLC1A1 EPSTI1 PPAT GPR179 PIWIL4 DGKD C10orf90 DSTYK R3HDM1 TRAK2 DST DNMBP SMC6 RBM14 SRL NUBP1 EIF4A1 KIF2B PUS7 WDFY4 TRAF7 AURKAIP1 SOCS2 PTPRT MYO9A WNT8A POLDIP2 HNRNPA2B1 CCDC66 ATG7 RORB IL4 ACSM5 SSUH2 MDGA1 TM9SF3 PI15 ZNF746 HIF3A AKAP13 MYO3B COL18A1 PCCB EPHA5 MYO10 TSC1 ALG12 ADGRL2 MAP3K10 GATA3 HGS RIMS1 FLOT2 STON1 PCDH15 ZNF813 ACTN2 LSM1 NOP56 RHOT1 MCIDAS PAX3 TINAGL1 CEP162 SPON1 SH3BP5 FRY NPAS3 POLR3B CDC42EP4 ALMS1 SPEM2 ZNF71 ZIK1 SMARCA5 ZNF462 NIFK FOXO3 DCDC1 STIL PSME4 F8 RIN1 PANK3 LRP1 FAM193B EPS15L1 CPO PLXNA3 HOXC10 OR7D4 KRAS PIK3R2 COL11A1 PROKR2 STK10 FRYL ADAMTS1 TPM3 DMRTC2 SIRT2 MYO18B FSCN3 PLXNC1 LMTK1 TDRKH ANKLE2 FMNL2 LIMCH1 RPTN NUP205 ACSBG1 CTNNA2 ANHX USP24 GABRG2 SPTBN2 WDR87 OR5M8 CACNA1I CROCC TAF1B RABGEF1 DDHD2 ATP1A2 ZNF729 LCORL NCF2 OR4N4 CA7 INTS9 NLN KIF26B PLCH2 OR51D1 B3GNT4 PTPRF ATP8A2 ATP13A4 PCF11 PTPN12 CPS1 FREM1 KAZALD1 DIP2C ADGRB2 LMAN1L KCNK2 RYR3 DNAJC13 VEGFB ADAM22 TF ERMARD TMEM175 IDH2 PALD1 RNPEPL1 RTKN2 GDAP1L1 PLA2G7 EPHB1 ARMH4 CELSR3 AGO2 TSHZ3 PDE10A ZNF195 HSD17B12 ZNF281 SLC24A1 ADA2 SDF2 CLPTM1L GALNT8 ADAMTS20 CD300C ACTRT1 H2AC20 GK2 PABPC1L PRSS27 UBR4 P2RY10 FSHB PA2G4 ZBTB12 XPOT CACNG2 PTCD2 F13A1 BAP1 CBLN1 KIFAP3 SS18 RPL3L KCNN3 MTSS2 ZNF845 PPP2R2C ZFP64 PPFIBP2 HARS2 TSHZ2 RNF180 BTAF1 FHL1 TMEM154 PAG1 DNAH17 CCDC6 TOP6BL PKD1 PRKAR1A LMAN2L KIF21B DHX16 UCK1 RBBP6 TNFAIP3 EMC1 OR2G2 ZNF460 CD28 APPBP2 MYO5A NFKBID KHNYN ZFP3 PACS2 TECPR1 PCDHGA7 HDAC8 SCYL2 ERBB3 MAP2K4 MAGEL2 LMAN1 AASS GSDME GCK LOXHD1 PMS2 WRN NT5DC3 TAP1 WDR77 RBBP8NL TRIM48 LPCAT2 NCOA4 HES1 RECQL5 CACNA1S OR1C1 ERN2 CREB3L4 TKTL1 SNAPC3 SF3B1 UNC13A THOC6 FEM1A NFIA GNAT3 CEP95 PLOD2 MYG1 OR5V1 SLCO4C1 LRP5 KCP PDZD4 GRB10 KYNU PNMA3 NUB1 KRT6B LDLRAP1 FSD2 SIDT1 KITLG NTM HCN2 ZNF407 DSE DHFR2 DPYSL4 GUCD1 PHC1 OCA2 CD33 CALR MEX3D BAIAP2L1 POTEF GOSR1 ZDHHC5 PSORS1C1 ABI3BP OR2M5 RNF213 TTLL9 ZNF276 ANKLE1 WASHC4 LGMN CHD9 LONRF3 DOT1L BCAS4 AREL1 SLC26A8 PKP2 SHH KMT2D APP FMNL1 OPN5 TRPM4 PIEZO1 ERG GAS6 SI CHL1 HEPH CNTNAP2 DENND2A WDR49 CXCR1 TTC23 CUL9 LONP2 NEB PPARGC1A SLC4A10 FAM24A NCKIPSD DOK5 ZSCAN1 NRXN1 MIA3 POLR2E ATP1B4 RP1 ZNF441 MAB21L4 SLX9 PFKFB3 ABCA3 SPCS1 ZNF382 DAXX MRO GABRB3 ZNF479 DNM1L ELMO3 EPHA8 FREM3 CUL7 EMC9 AKAP8 ARB2A CNGA2 VCL ADGRG4 NRXN3 ZNF28 OAS3 PHF21A VPREB1 ATP13A5 ACTA1 TBX3 GEMIN5 FCHO1 TSSC4 ROBO1 LPIN1 HDAC4 MAP1LC3B2 MMEL1 SLC26A4 TFAP2B CNTNAP4 CTCF FSIP2 GRIP2 USP43 PCBP1 RGS7 SLC39A11 KCNK9 CAMSAP2 UQCC4 FSTL5 UMODL1 GPCPD1 AFF1 STXBP5L SRC PRR15L CCDC91 ALG8 AGBL1 LCTL FBXW7 SERPINC1 ELP2 DUSP29 COPS3 METAP2 TCN1 DGKI CWC22 FAM186A TNR L1CAM LRRC75B VLDLR ALDH3A1 LPP DCD IGSF11 CYP2A6 THSD7A LDB2 SYCP2 RERE CECR2 SPATA20 ADAMTS2 OR2C1 PARP8 CLEC4G MSRA NHSL2 TGM3 KMO ZSWIM5 CPAMD8 FBF1 KRTAP15-1 DDX59 SRGAP2 CDKAL1 CD180 BCAS3 UMOD DNPEP FBXL6 SNX24 LSR SKOR1 BCKDK GRM8 CKAP2L FBXO16 DNAH14 NANS RBM38 RTL9 ANKRD7 MROH2B LETM1 THSD4 NKX2-2 SUPT16H TROAP DOCK8 TRPA1 PCDHA5 CYC1 PLEKHO2 FNDC3B CFHR3 MN1 CRHR1 PLXDC2 DRG2 KRT4 TMEM132B ABHD1 AGTRAP NR1I3 EIF4B SLC40A1 PRICKLE2 FBXO36 LTBP2 DEPDC5 ADAMTS5 GIGYF1 MYBL1 PNPLA7 TIAM2 DUSP6 PHF3 RNLS CACNA2D3 SIK3 MRTFB DIAPH1 PSTPIP1 TCF7L1 ARHGAP45 MAB21L1 CCER1 KCNC2 UNC5B MSMO1 TEX14 DKK3 CPA3 FOXG1 GBA3 RYR2 SLC7A7 CAD IKBKB TRPM8 NOX4 ZNF521 TRPM2 ROCK1 HELZ2 MST1R COL2A1 MDM2 SERINC3 UGT1A7 KCNAB2 SPAG7 ERBB4 COL1A2 ABCB5 NAXD ABCD1 HDAC1 NR0B1 ADRA2C SCYL3 POLA1 CACNA1F GALNT17 XIAP SAMD1 OR5AS1 ABCA4 PPP6R1 PNPLA1 GRM7 DGKQ AUTS2 OR2T12 TM4SF20 KMT2E AGAP1 ATP5PD SLC7A14 ZNF536 GOPC VAPB DDX52 RAC1 KCNT1 CC2D2A HK3 SAFB FPGT-TNNI3K TMC2 CHRD DNAH7 METTL25B C10orf71 IL5RA RSPO4 ATP6V1G3 FN3K LRRIQ1 GPR135 OR10R2 BAIAP2 LAMA5 KDM1A SLCO6A1 NTHL1 GAST EFCAB13 NIPBL ALKBH8 CABYR IHH SKOR2 CTNNBL1 DYRK1B SOX9 GRIN2A ETV1 PKP1 PDILT MAP3K14 CDH18 ZEB1 TEKTL1 SPOCK3 PCDHA4 IL13 ADCY2 SPATA31E1 MUC1 ANO1 CPQ CEP295 ZNF568 POLR3H ABCC2 CLPTM1 ZNF148 ZNF318 COPB2 RBCK1 NLRP5 ARHGEF2 DPY19L2 GOSR2 NCKAP5 UBXN4 PLA2G4A HRNR SLC6A3 ERICH6B ANKRD30B PRKAG2 CCDC120 FAT4 EIF4G3 CHD8 GGT1 ACOD1 TRPV6 SCN9A HMGCS1 LILRA2 TMPRSS3 ZNF665 COL6A3 PTPRB DZANK1 PGAP3 CLEC1B MARCHF1 ZKSCAN5 PIP4K2A ANK1 BRD10 RACGAP1 SNTB2 ZNF880 GK3 MED12 RPGRIP1L FMO4 PBX1 ZSCAN25 PPP1CA ZDHHC15 MON1B FNBP1 FYB1 CAT HYDIN NFKBIE BRAT1 CNGA3 WDR13 PTPRG PIAS4 CSMD3 GFM2 MLN NVL EFNA1 RMDN3 CILK1 UGT3A2 PLXNB3 SMR3B NME9 ACER3 KIAA1755 ADCY7 MVP CHEK2 ANKRD11 TPTE PDGFRA RINT1 HSPA6 SCMH1 AHNAK AP1B1 NOX3 DNAAF2 BFAR NUDT5 BBOF1 IGDCC4 PCDH17 ANXA4 OGDH CPNE9 ATP9B OR51I1 CFAP47 TRIM3 PWWP3B MPDZ PWWP2B SLC67A2 NPC1 DCLK3 PLS1 RGPD3 TMEM131 AIG1 DISC1 TNRC18 ZFYVE1 MCM7 EPO SERPINB13 PCDHA12 AMHR2 LPCAT1 RAPGEF5 TMCO4 CLEC19A GFPT2 SACK1E PROZ SLIT1 TMC7 DIP2B PDE1C PCDHA6 TMPRSS2 HECTD4 CAPN11 EIF3A LANCL1 RABGAP1 TTN SP1 ITPR2 PCDHA7 GPR83 WDR64 CNOT2 PDZD8 DPP6 VAPA LPO SORL1 BCL7B RASGRP4 SAGE1 MAGEB10 FANCG WFDC11 NEDD1 MBD6 LOXL1 VSTM1 COL16A1 OR1S2 RAI14 PIK3CG DENND2B CDHR1 BTN3A3 PLEKHO1 MECOM GSTM2 HEATR4 NOTCH4 SCN5A ZNF33A CTBP1 SEPTIN9 USP28 NPPB MROH5 AP4E1 PZP TBX22 THBS2 NOL10 UFD1 GBF1 SIGLEC6 ERICH3 ACTN4 RPAP3 COMP CFAP221 SMIM26 SLC38A10 URB1 GLUL FCRL5 SPMIP7 FUS PXDNL PLB1 MNS1 TAF4B ARAF SMTN PRRC2C ZNF761 IL16 SFTPA2 KCNIP1 CHCHD2 CCDC107 SRPK1 LRCH4 ORC4 NUP210 PNCK CSPG4 PRKCQ UGT2B7 YEATS2 H2BW2 ANGPTL4 KEAP1 ACTA2 SEPTIN14 RIMBP2 NCKAP1L DENND6B SLC18A3 ROBO2 DFFB H4C1 IL18RAP GPR101 ATP8B4 ITIH3 SMARCB1 GFRA1 DNAI4 LRP1B HEXIM2 CYP4X1 EYS PPP2R3A PTPRE HHIP TAL1 PGM1 CASP14 DLGAP1 KLHL4 AP2B1 SPAG17 PIEZO2 DIDO1 TP53 TMEM254 DENND3 MINK1 MSRB2 LRRC7 ZNF396 SLC25A43 TUSC3 ASB7 ENSA ERCC6 GPC5 NELL2 ZNF423 MYH7 OCRL AKAP4 DSP GSS UBE3B REC8 CES5A BCL6 DPP3 LAMA3 HOGA1 OAZ3 DNHD1 SCNN1G LCP2 NCS1 PARPBP GATM RRM1 PCDH18 RAB11FIP1 IK NCOR2 COX8C PDE5A GSPT2 DOCK10 KPRP LHX5 TPO RO60 KMT2B ERO1B BMP7 BAZ1A ICA1 BARD1 OXA1L MTARC2 CYP2B6 TREM2 XKR7 TOMM20L AP1M1 SLC35D2 DNAJC6 COL23A1 HTT CNTN6 NTMT2 TBC1D10B SHANK2 PTCH2 HSPA8 ALDH1L2 NKPD1 COL5A2 CAMK1D ACP4 TTC21A GALNT3 PADI2 DPYSL3 IZUMO3 OR7E24 CCNP KHSRP RAI1 CLASP1 CENPK COX11 MAGEE2 RFWD3 MYH7B SMIM10 CDON PLD2 ZNF716 ZNF613 USP9X SCN7A ZNF135 RASAL3 DUSP21 ARL16 ABRA VPS41 SLC9A9 H1-2 PAX2 USP4 NFASC GABRA4 XDH SCN4A ALAD PKIB PHACTR3 SLC45A1 CENPE GPR158 TSC22D1 ZNF335 IRF6 TRIM22 MTA1 MS4A5 CNKSR3 ANKRD30A C1QB EPHA2 USF3 CDH4 LTC4S NLRP4 TRIM5 LAMB4 SLC10A6 DNAJA4 FDXACB1 TTC13 CILP2 ZNF493 MSH6 GPATCH2 ITGA7 FES TFR2 DLGAP3 CTNNB1 IL1B KSR1 SLIT3 FASTKD2 EXD1 TUB SIGLEC5 C11orf24 EDC4 SHCBP1L LAMA2 HAUS1 OR10G3 PLCB4 SPICE1 PALLD ZNF614 ZNF180 OR8D4 AGBL4 PLEKHG3 ARHGAP31 PIK3CA OR4X1 HJV ADGRG6 CDC42 RARS1 TMEM117 MMP21 GIMAP8 LRRC4C ARMCX4 CDH20 GOLGA1 ACADL ACE SGK2 CDC42EP1 LRP4 KCNH6 DRAM1 MX2 PACC1 DNAJB13 HOXB2 NRXN2 NAALADL1 BCORL1 RPS28 MGAM CCDC141 CASKIN2 LRIT1 GAK BTBD9 ELF3 ZNF573 OR4C11 PDLIM2 CHRM2 OVGP1 ANKFN1 PTPRQ PANX2 DSCC1 DYNC2H1 SHANK1 SPACA6 TTC28 ZSWIM9 RAP2C ZAP70 PLEKHH3 LOX CAMK2B KRR1 TRIM34 FOXB1 MYOCD NUP153 MDN1 FBXO21 RGL3 DCAF12L2 TFDP3 PTPRZ1 FHOD3 NACC1 NLGN1 PBXIP1 OR13C9 PKD1L1 LGALS4 MYO18A CHD6 MAP1B ARHGAP15 TMEM230 SCN11A PNPLA5 VRK3 NR1H3 DHX30 R3HDM2 WIPF3 SIPA1L1 NOS2 DDX47 HID1 DSCAM SMAD4 CRACD KCNK5 COL24A1 ST8SIA6 PTPN18 CISD1 PAN2 PIK3C2B GPATCH4 TGFB1 ELSPBP1 SAMTOR AAK1 CPZ RAD51D MAP4K2 CAPN12 ADGRV1 PCDHB9 PLCH1 KLF3 TMEM102 ANKDD1A ABCA12 PREX2 SYNE2 OR5H14 IQUB ZNF211 SLC9D1 OR5P2 L3MBTL1 ALS2 SCN10A LZTR1 MRC2 CP CD247 VCX LEFTY2 ZNF302 DAPL1 C11orf87 ASPM SHC2 MED15 GLI4 RPP38 FAT3 IDO2 RFC1 ZNF804A MSN TMEM179 ENPP7 SALL4 OR4C15 PROCA1 NRK LRIT2 RPE65 MCTP2 SYNE1 INTS2 VCF2 NOTCH3 HSPA12A ELAPOR1 ABCB9 KIF1A NCOA6 FCN2 VWDE WDR19 PRRT1 ALDH1A2 MAPRE1 MCCC2 CREBBP MAST4 ABLIM2 KLHL13 VPS13B CMTM5 KCNQ5 ATP13A2 SLITRK2 NBEAL2 INTS13 TNRC6C GLB1L3 SVIL SEC14L2 DEFB113 DNAAF10 CHD1 VPS8 HHLA1 ALPP KCNA1 ORC2 SRCAP FOXR2 F13B SEL1L2 ZNF219 ZNF883 MYT1 H4C2 C2 NOAZFP CACNA1B LRRTM4 PEG3 PDZD2 ATG2B MAPK3 HSD3B2 VCP COLEC11 MOGAT3 IGSF22 ZNF567 PCDHGA2 CFAP251 PXDN UGGT2 DNAAF11 SUCNR1 SSRP1 BCL2L2 SRBD1 ERVFRD-1 CENPF PSG7 TP53I3 PGK1 MBD5 TUBAL3 GORAB RFPL1 TMEM35B EPS8L1 NDN INSR UAP1L1 INTS8 NTRK3 DNAH1 RYR1 NDUFS8 ENTREP2 PDE9A ALCAM MICALL1 GIT2 SORCS3 UGT2B10 SMIM30 EXO1 KIF5A PCDH10 ZNF850 ZNF300 ZNF667 PPM1A DCAF6 PCDHB13 EPB41L3 KCNJ3 MMP3 DCAF5 ZFYVE27 EEF2 MAN2B2 PRND SLC5A1 ZNF107 IER2 PCDHGA3 OGFOD1 GPR37L1 SCRT1 NLRP8 ARHGEF4 TFB2M AQR SMURF2 RASAL1 ITGA8 YTHDC2 SKIC2 CHML PRKCE RPGR PREB IMPA2 IVL TREML4 PTDSS1 PIK3R4 SLC19A3 RGR LAT2 IL36R LCN2 NADK KIF3B SMG5 TOE1 CLTC RUVBL2 KCNA5 ATF7IP MTOR GLRA2 ANKS3 NUP93 ARL5B ISL2 FAT2 SACS MYO19 IGSF8 CBX4 PLRG1 GABRA6 C16orf86 TBCB SIRPA COX6B2 NATD1 FAM90A1 ZNF439 BDH1 AGER SLC9C1 PI4KA GPRIN3 ABCF1 LRTM3 KMT5B ZNF527 FGD5 SMCR8 ACSM2A IKBKE KBTBD8 PLEKHG4B LRFN2 NLRP7 MAGEA10 VCAN PPIP5K1 BLTP1 SIL1 NAV3 MYH8 RELN OBP2A SLITRK3 GALNT18 ESCO2 ADAMTSL1 POLA2 OSBPL9 BTN3A2 ADCY1 NLGN4X FRMPD4 GEM MAP3K5 INSRR LYST PPM1E LMNTD2 SLC47A1 PPHLN1 SELENOV SHROOM3 TNIP3 NAT16 ADAM15 SLC46A2 PBRM1 ACVR1 ZNF254 DCHS1 ZFHX4 TRIP12 STK32C BCO2 USP54 TMEM129 PRMT9 ZNF358 OR5AC2 XYLT1 ANO2 RDH13 MUC16 ZNF879 L3HYPDH PDGFD FOLH1 ITGAX PRRC2B RUNX1T1 ARHGAP22 EFHC2 MTCH1 IKZF1 KPNA7 ADORA2A RET CELSR2 DAOA APCDD1L MBP PKP4 PEDS1 CDHR5 PIK3AP1 SMPDL3B GABRG1 CAMK2G MBTD1 FCRL3 ADD3 MAMLD1 TNFRSF13B CCDC57 SIN3A PRMT7 ZNF208 FAM133A HOXB1 RILP DYSF CTDP1 NTRK1 TMC3 ACOT1 SP4 MAP3K4 ALDH8A1 HGFAC HAL MYCL ATAD3A DPP9 DISP3 ALG10B CORO1A CCDC134 ADAM29 TNFSF9 MTHFD1L ORAI2 TMEM229B LSP1 ANKRD36B ERGIC2 VIT STAU1 ZGPAT GRIK4 IREB2 APOC2 LRRK1 MED13L AP3B1 LCA5 QSOX1 RCAN2 USP1 DNAH12 COLGALT1 COL9A2 MUC5B CNTRL SLC38A12 KIR2DL1 ALPL COMT SCN1A SLC29A2 ZNF516 WAS ARMCX2 BCAP31 EHMT1 SCAMP2 TAS2R7 FCAR PCOLCE CASZ1 SLC6A17 TMEM132C OTOP1 RGS19 MAZ CAPRIN2 OR6Y1 RIGI FBN2 TRPC7 SP100 SLC32A1 SAMD9 SBK2 NOCT CACHD1 CA10 DLL3 PPT1 SCN4B UPP2 SDK1 ALDOB PLCL1 HCAR1 FKBP15 TBCEL PRSS58 SSC4D NBEAL1 CEP43 KYAT3 KIAA1958 ZNF496 FAM47B SPTA1 MRGPRX3 ANKK1 KRTAP11-1 GDF3 NIBAN2 PHF14 NOS1AP CXCR4 MXI1 TUT7 HIBCH PPA2 SEMA4G OR2C3 ZNF106 CSTF3 SIPA1L3 RGS3 HAP1 FCGBP PRAMEF12 BAZ2A APH1A KCTD1 AKAP10 COL6A5 WDR81 TMEM132D ATM WDR33 GPBP1 LBH HSF2 ACSM1 GCNT1 ITGB3 ZNRF4 ABCA6 TPPP ACVR2A MICU3 KRTAP19-2 GNB1L FAM135B HMCN1 SOS1 RAG2 ARHGEF28 GCG OR2D2 GRM1 NUDT7 POR OR52A5 RNF24 SLC27A1 ABCA13 PALMD ADGRL1 VPS35L ZMIZ1 ANP32B TRIP11 COPG1 MTMR11 TSPAN17 OR6N2 GLRA1 PWWP2A GDAP2 CCNJL MYH15 UBXN2B ACAN ADAMTS7 CDH9 SRCIN1 GPRIN2 PIM1 SCAF11 POLR1B XPC CLIP1 MUC2 DOCK7 PSMC3 COL6A6 PARM1 RALBP1 TIPARP RB1 PLA2G12B DNAJC11 ERI3 LILRB1 PSMA8 MMP16 SPAG16 BIRC6 HDLBP MOV10L1 CD302 UNC5C FBN1 TEK TBCA SPRR2A GLP2R LARS2 SPEG LRRC45 GABRA5 AHNAK2 TXNDC12 NBAS FOXF2 APOB MTCL2 BRAF XKR4 RBP3 EIF2AK2 ADRA2B ALPI TCN2 ZNF836 OR10Q1 PACSIN2 GPR180 CABP1 SPPL2C ATP6V0E1 ZNF518B MORC2 ZNF189 GREB1 ROBO3 FEZF2 SOAT2 PLAT PRF1 PDS5A TANGO6 KIF13A KANSL1L ATAD3B NRAS KDM3A MYOM1 TCHHL1 KRT74 ANGPT4 RECQL4 ITGA2 CTIF PNPLA8 PHLDB1 TNS3 CNTN5 SLC13A3 PABIR3 FMN2 TNNT2 TMEM59L GRIK1 ZFYVE16 REXO1 XPO7 PSMC1 CCL1 KLHL1 POM121L12 GAD1 PGRMC1 ADAM33 DSG3 HOXD10 AFF3 GATAD1 PRSS21 LTBP3 C19orf67 AMPD1 ADGB NELFB BSN ZC3H12D GPHN SF3A1 KLK5 PEX1 PRDM16 DPF2 DIS3 JMJD7-PLA2G4B C4BPA AARS2 LZTS1 SLC7A11 IFT140 POU3F4 CD177 MUC19 LGR5 OBSCN RAB11FIP5 CUX2 FLG CTPS2 OR4E2 MYSM1 C8B DROSHA PTPRS IL4R CBY2 GSK3B SPTLC2 TNXB LYLDT1 EVPL ADSL PLA2G15 XRCC5 PARP11 BSPRY GPR157 GNL3L C2orf81 GPI COL5A1 PON2 UNC80 CCDC90B C3AR1 SF3B2 KRTAP19-6 MAPT CERS3 NRG2 OR5D14 RRAS2 SFSWAP IQSEC3 WNK2 NOSTRIN STK26 OR8U1 NUCLEOLIN CR2 PLCB1 VWF RAP1GAP ATXN3 OBSL1 PCDHB5 MAP1A SLC2A4 FBXL20 F9 SNTG2 THSD7B SAR1B CWF19L2 VAV3 PGC EPPK1 DNAH10 BRCA2 PACSIN1 DOCK1 CDCA8 RUFY4 ZNF837 CLIP4 SLX4 FOXI2 TOB1 TDRD3 FCER1G ZC2HC1C RFC2 KCNA6 DENND4B MYPN PDGFRB LRRC69 DNAH9 USP34 CADM2 GAR1 NLRC5 EREG MIA2 IGLL5 TAF1L CSF2RB SLC25A13 SRD5A3 MED23 CHKA BIVM-ERCC5 VIRMA HNRNPL GNAS HOXD4 GPR132 NFYC MXRA5 PCP4 KCNF1 MTMR8 SORCS1 CRBN HPS4 WDR76 KCNQ3 ACP5 MARCKSL1 STK39 TENT4A CACNA1C TNRC6B GSTA3 MLH1 OR13G1 AMBRA1 ZBTB10 STAB2 DHX38 STAG2 HNRNPF CEP112 OPN4 SMARCC2 TRIO SLC12A1 ANKAR SEMA4B RGS7BP RETN PODXL2 LUZP2 ITIH1 CXCR2 HHATL LRFN5 RXFP1 ZWINT TMEM165 SPTB CSMD1 NXPH2 SCUBE3 FSHR DUSP22 SLC6A16 MUCL3 MKX MEGF8 PPM1H INCENP ZMYM3 CCDC69 SLC35A2 METTL27 USF2 INPP5B MYO1E SULF2 CDK4 LAMC3 PCDH7 DMXL1 GSG1L SEC31B ST6GALNAC5 MYH13 AK5 TMEM214 RAB3IP RBMX SPATA31C1 SMTNL1 ST8SIA2 PLEKHD1 ACSM2B PCDHGA9 NSUN7 ARID1A SHOX2 DGKK NUSAP1 SPAG1 ZNF503 LRP6 MTMR3 NEU2 KYAT1 EBF4 ZIM2 DUSP14 C1QL4 FZD6 SNRNP70 HAPSTR1 EIF3H TANC2 TGFBR2 TMC8 DMKN HEG1 OPCML NUMBL PRTG FZD3 SEC24D FGFR2 SLC25A53 DPEP2 JAK2 CASP8AP2 C20orf173 AADAT AIRE KIF4B OSER1 ADRA1B CCDC196 CALHM3 PPFIA2 SELENOI PCDHA1 BRCA1 SERPINF2 DTNB ZBTB49 APBA1 C5orf34 TULP3 TNKS2 MYH2 RTL1 MAPRE3 IRAG1 FSD1L PMPCA

Column: CTM2-14-e1723-s002.xlsx-STab_5_WES_validation_deep_NGS-Gene_refGene
Genes (119): PLA2G12B DNAH11 BLTP1 DCHS1 MTOR PEG3 ROBO2 SDK1 STK26 C4BPA FAT4 PBRM1 FAM135B EPHA8 ABCA4 PCDH18 NCKAP5 TTN TGFBR2 STAB2 COL5A1 MXRA5 ZIK1 ANKRD30A DDX59 MDN1 ADAMTS20 GPR158 CHEK2 FBN1 ADGRG4 SACS PREX2 USP34 FLG HMCN1 DSP TIAM2 NIPBL SPTA1 DNAH17 SYNE1 GLRA1 FRY CHD6 ASPM EPB41L3 MTHFD1L AHNAK VPS13B FBN2 GSS EPHA5 OR5AC2 KIF2B CDH9 MUC16 FAT2 CDON TRIO ABCA13 DNAH7 LAMB4 CNTNAP2 PDZD2 PIK3CG SYNE2 FCRL3 APOB SCN1A DNAH5 PCDH15 SCN11A CNTN6 CPS1 DSCAM PTCHD3 VWF PUS7 COL6A6 OBSCN CACNA1S PAG1 NAV3 ADGRL2 SPEG ZNF462 CSMD3 PLEC ZNF804A ADAM29 CENPF SCN10A DIS3 IGSF10 PCDH10 CSMD2 RP1 ERICH3 AKAP13 GLRA2 BIRC6 LAMA5 CD300C FCGBP VCAN CACNA1C PTPRT UBR4 HNF4A COL1A2 GRM8 CDH18 TNIP3 DNAH9 TPO ZNF536 COL22A1 PCLO

Column: CTM2-14-e1723-s002.xlsx-STab_6_WES_MutSigCV-gene
Genes (154): USP54 CD28 GLRA2 AIMP1 CACNA1F PNPLA5 SF3B1 R3HDM2 IQSEC3 UNC80 MSRA MSH6 FGFR2 PNCK CTCF FAT3 ATM MUC2 BAP1 ERCC6 XYLT1 CTNNA2 HNRNPA2B1 OR2M5 COL1A2 TRIM6 TTN GAST NR0B2 AMHR2 OPN4 IL5RA TP53I3 IL18RAP STXBP5L FBXO16 PCDH18 AHNAK TAS2R7 NRAS ELF3 TP53 EMX1 CCDC134 DNAH9 PRR15L PXDNL PTCHD3 PLB1 ZNF536 LRP1 TFAP2B AGXT AFF3 MACC1 VWF KCTD1 BIRC6 SPAG7 COX6B2 PRKCQ PCLO ANP32B SPRR2A SGK2 ERICH3 OR13C9 EHMT1 EPHA2 CLEC1B MUC16 SF3A1 KPRP CDH9 NLRP8 IDH1 TNXB NXPH2 PBRM1 FERRY3 CCNP NF1 PXDN CALR CCDC107 KRAS ZNF302 PDZD4 DISC1 LAMB2 FAT4 PCDHGA7 FLG WDFY4 LRRC45 ROBO2 ENSA ADAMTS20 ARID1A IER2 ACTN4 JAK2 C19orf38 FAT2 ABCA13 PENK KEAP1 IDH2 SMAD4 OBSCN PCDH10 ZFYVE16 ZNF211 SKIC2 MYH15 LCA5 MUC1 FSIP2 C11orf87 ATXN3 RB1 GAR1 AGBL1 AURKAIP1 ADAM29 NUP153 ADAMTS5 ZNF254 MRGPRX3 NPC1 JOSD1 DMD GLUL C1QB ZNF836 CYC1 DCD MAGEL2 CSMD3 CREBBP MARCKSL1 FBN1 PCDHGA9 TTC28 SERPINF2 MAP1A CD302 HMCN1 OAZ3 UGT1A7 RO60 NPHS1 KLHL13 PKD1L3

Column: CTM2-14-e1723-s002.xlsx-STab_8_SCNA_per_gene_screen-Gene
Genes (1116): FABP4 PSMC6 MAPK4 THOC1 PTX3 OR2B11 KDELR2 ZBTB18 ADRA2B ABLIM3 KIF17 ERCC3 FZD9 GALNT3 PCDHA7 SEMA6A S100A14 USP14 C1GALT1 ADCYAP1 RBM8A OR2T35 CHD7 CD14 EIF4G1 H2AC18 HMGCR CLSTN3 LSM5 POU2F3 NEUROD1 DDR2 S100A12 CTTN OR2T27 ANKRA2 SYMPK H2AC21 OSBPL1A OR11L1 ZNF382 SOX17 PTPRC TYMS ARHGEF4 H2AC20 MCCC2 OR14C36 HNRNPA2B1 IQGAP3 HEY1 OR2T5 TRAM1 PCDHGA11 KRT6A KCNA6 PPHLN1 CHD1 MAST4 PCDHB1 MCC CDKN2A HCFC2 FMN2 GNAL RFC4 LRP12 RNF14 G3BP1 CAST PSMA8 ERC1 KHDC4 MEF2D S100A11 PCDHA6 PCDHB14 RPA3 H3C15 CDH10 FBXO32 BCAP29 DUSP12 IFNA6 UBLCP1 IFNA10 RBBP8 RPL36AL TRIM23 F13B PRPF3 NDUFA9 PIAS3 OR2W3 ZHX2 ZFYVE16 ZNF2 GFRA3 CALB1 FOXD3 AHCTF1 S100A9 LYN AP3B1 PKIA PYGL NPR1 ELAVL2 LARS1 HOMER1 OR2T1 MYBL1 RIT1 SAV1 LAMB1 C1R SERPINB13 ERCC2 CSNK1A1 DSC3 CCNB1 MEOX2 DPYSL3 SMG5 BCAM WNK1 FCGR2C CA2 ITK PCDHGA12 E2F5 IGF2BP3 AMIGO2 CD27 SKIC3 CHN2 PDGFRB GAPDH TUBA3C NUMA1 SV2A CFH PCDHGA2 MATR3 GJA8 ENO2 DHFR ZMAT3 RBAK PDZK1 FGF6 TXNRD1 CGN SNTB1 HBP1 HNF4G HPS3 TAF7 DAP3 ARID2 MAD1L1 CHRM3 EHHADH ZNF33B APOC1 COL11A1 IL17B ENSA PDE6A TICAM2 RPS14 SERPINB8 SKIL DNAJB9 ECM1 DUSP19 KRT72 NECTIN2 CAMK2A JMY PCDHGA5 TCEA1 NPBWR1 IFNW1 DTNA PCDHA12 BATF3 ARID1A NCOA2 ACTR1B CPM ZNF396 NR3C1 ERBIN PCDHGB3 EIF5B ITGB3BP CDC73 CCND1 RAB3GAP1 HAND1 ADRA1B NLGN1 SGK3 ETV5 CACNA1C ROBO2 FSCN1 HNRNPF RUNX1T1 CFHR1 RIPK2 PCDHGA4 POLR1G CIDEA DR1 TEAD4 PCDHGA10 CRHR2 MSH4 IL33R USH2A SNRNP200 PAIP2 SNRPD2 FAT2 ACTB GHSR RCOR3 OR2M2 CFHR3 ITGA10 BTF3 NPC1 ASPM LOX PCDHGC5 ZNF496 HEXB DSC2 OR2G6 CDK7 KCNV1 SERPINB3 TUBB6 PTPRB ECE2 NMS SEC62 IK MCM6 PPP2R2B DCP2 ZFHX4 ELP2 RO60 LAMB3 CXCL12 TNFRSF11A OR2T11 SPRR1B RAB2A SPRR3 OR2L13 SPIC CPSF6 OR2L2 RAP1B PEX5 LSM11 SPINK1 AQP1 RFX4 KRT85 TNFRSF1A ARL4A GNB4 UHMK1 YEATS4 ZRANB2 EIF2AK1 SPARC TRHR COL5A2 PRKAB2 GATAD2B OR2AK2 BAZ1B GLRX CCND2 BARD1 WNT5B FER MAP3K2 JPH1 SLC2A2 ATF6 PTPRR GDF3 CA3 PCDHB11 CNTNAP5 TAF2 TRIB1 RBBP5 INPP4A ULK2 IFNA4 NPAS2 CSNK1G3 SDCBP CBX3 OAZ3 CREB3L4 XCL1 MCL1 F2RL1 RET SEC22B S100A7 SELP THPO POU4F3 KRT8 NR5A2 HSP90B1 NME5 PCDHA5 DARS1 PKLR NUP35 ACTL6A NCAPD2 RPL31 ST8SIA4 TP63 C1S APBB3 CTNNA1 OR2G3 ZNF485 PDC YIPF5 SS18 FXR1 LCT EVX1 FCGR3A PCDHGA6 ADCYAP1R1 RORC OR2G2 SF3B4 PMCH ATIC ASPH CYP7B1 POU1F1 OR2M7 KLC3 RAD51AP1 SNX13 CFHR4 PCDHGB7 CD4 HOXA5 IMPA1 BCL2 RAB6C FERMT2 PRPS1L1 PJA2 CREB5 UBXN4 SYT14 PCDHA4 NDUFA2 BCL6 APH1A TWSG1 ZNF670 SEH1L DNAH11 ZNF260 RGS5 ATAD2 GEMIN7 DNAJB11 MAP4K5 DSG1 GMFB SOS2 FOXM1 MSH3 RALYL XRCC4 SOSTDC1 DSC1 ITGA4 RGS20 CEP192 IFNA21 ASAP1 JAZF1 TGS1 ARSB LRRC7 NR2F1 CERS2 NEK7 SNCAIP KNG1 VCAN HOXA11 MITD1 CPB1 EPRS1 ZNF639 NTF3 GJA5 SST TUBA3E KCNIP3 TCERG1 ENPP2 ZNF669 PDCD10 ELK4 IL1R1 CYFIP2 S100A6 SEPTIN7 IVNS1ABP KRT2 IFNA5 PCDHA11 ITGAV IL18R1 SRP19 HRH4 PCDHGC3 CYP27C1 GYG1 ADIPOQ CLDN11 FGF19 ST6GAL1 TXNIP GRIA1 KCNA1 VASP FBL ADAMTS6 NR1H4 S100A10 PIK3R1 TRIM55 PIK3C3 WNT16 MAP4K4 TPR CD9 PCDHA9 DLX6 LMNA ARHGEF2 RPS20 AP2M1 IGFBP6 CDKN3 PSMD4 HOXA4 GNB3 EDAR PROX1 ACADM DUSP2 POLR2D PENK ARNT PCDHA3 UBE2D2 PTGER3 ZNF300 HRG FEN1 IMP4 DLX5 ATN1 PCDHAC2 OR6F1 ABCD2 SENP2 VAPA PLD1 CEP76 TFPI OR2M3 NDUFB5 RELB IQGAP2 GLRX2 TRAPPC6A CHMP2B CHD1L CCNH GPER1 SGCD KIF20A CDX1 LARP1 ZAP70 FTMT OR2C3 CNGB3 PCDH1 FADD HOXA13 CDC42SE1 CPA3 AQP4 ATG10 RPL7 LYPLA1 ZFP36 IFNA8 PURA SERPINB4 BRD8 NUF2 PRMT8 DYNC1I1 SSBP2 FPR2 DECR1 NBN MC2R IL7 ARHGAP26 PGM1 SEMA6C TNPO1 IVL CRY1 TWF1 CD180 ZHX1 IL1R2 DSG2 SMAD4 DCP1B RAB31 EPHA2 PSMB4 HARS1 AP3S1 PHB2 GREM2 PCDHGA7 KCNJ3 NDC80 EIF3B COL14A1 FABP5 ARFGEF1 F5 HTR1F FRZB PCDHGA8 RAD17 ERO1A IFNA2 CD160 HOXA9 GPR4 HAPLN1 HARS2 IRF6 S100A1 NPY TOMM7 NCAPH MED7 FH VPS4B SLC26A3 LRPPRC TAS2R16 LTBR ZNF672 OR2L3 RTN2 IFNA7 ITGB7 HNRNPU RB1CC1 EGR1 PCDHA1 PDE1A CLCN2 CNTN2 HHAT GPD2 RAB13 LHX9 KRT18 CHMP1B PDE1C HOXA1 S100Z HOXA7 EPHA3 DVL3 FCGR3B DLD S100A16 MYOM1 PCDH12 HSD11B1 NSMAF ARL1 GATA6 NUP37 ELL2 VAMP1 AGGF1 MYC DGKG MCCC1 REEP5 RGS4 EIF4EBP3 TGIF1 NRCAM TAX1BP1 AFG3L2 PPARGC1B SMN1 FKBP4 OR2T12 POU3F3 TCHH MAL IGF1 ABCG5 TMOD4 CDKN2B GCC2 EIF2B5 DIAPH1 MEF2C KRT5 AKAP3 DYRK1B GBE1 CGGBP1 KCNH1 CDH18 ANP32E COG5 ETF1 CLDN1 PCDHB10 SPRR2A UBE2E3 PCDHGB4 VDAC2 AKT3 PCDHA2 RASGRF2 F2RL2 GPR45 S100A2 PBX1 CXCR4 EYA1 RAD52 TNIP1 OR13G1 PCDHB8 CRH CDH9 ILF2 VCPIP1 SEMA4A ADAP1 ADCY10 WDR36 NFYB UBE3A TAC1 LFNG EIF5A2 OCLN APOE SEMA4C DDOST AHR SERPINI1 PPP2R5A ZNF572 SP8 OR1C1 DTL NUP42 GPR161 NMUR2 SPRR1A COX5B OR2T6 CIAO1 FANCM CLDN16 ZFP14 IRAK4 CDH2 NFE2L3 PRKCI RBM22 CYCS OR2T2 CDC23 BLOC1S3 RFX5 DERL1 ABCG8 ZFP82 CDH12 RAB25 FGF1 PTP4A1 SERPINB2 SLC30A5 CENPF PSMD2 S100A8 MFN1 ARAP3 ADRB2 NAIP THEM4 TOMM40 FDPS KRT4 GHRHR TGFBRAP1 TBL1XR1 DGKB INPPL1 LIMS2 MYBPC1 PCDHGB1 SNRPN PCDHGA9 PDGFA HTR1A MC5R ACTRT3 OR2T29 NSUN5 LPP SERPINB5 DMPK ASNS ERCC1 GM2A VWF IFNA1 SRA1 MOS PTGS2 ZNF514 FCGR1A TBX20 PCDHB12 CHD4 IL12B CD74 HSD17B4 POM121 NCK2 FKBP3 MASP1 BIN1 GULP1 CNGA3 FPR1 OR5AC2 SPRY4 OTUD7B IMPA2 HBEGF UBQLN4 ANXA6 PLEKHB2 RPS23 CHMP4C RGS7 HDAC3 PCDHB13 MAPRE2 CA1 TDG LY96 SETDB1 COXFA4 RGS2 SNAPIN IFNA17 PPFIA1 SCN2A NRIP2 ADIPOR2 THBS4 EPHB3 KRT3 IL1RAP MLLT3 HSPA9 PCDHB2 POLR2H KRT1 NOD1 PMF1 KCNA5 GPR17 ATP6V1H TNS2 COX7C PCDHB7 C8B PCDHB4 RP9 FOLR1 H2BC21 ITGB8 TAF4B DSG3 RNF139 MMP16 EBF1 POLR3G PHOX2A CDC25C CDCA3 ZNF397 EIF4B SPTBN2 VPS45 HOXA10 CENPH KLHL9 ZFPM2 ZNF717 CFHR5 SOX2 TNFAIP8 TXNDC9 RIOK3 SLC25A13 TBCA SKAP2 RGS13 KCNN2 DDX18 OR2T34 COPS5 STMN2 PHC3 SP4 ROR1 IL18BP BDP1 CKMT2 CEP170 ANGPT1 RANBP2 DCC TUFT1 PLEKHA8 CTSK TRA2A PCDHGA3 OR2T3 APOBEC1 CLINT1 CSRNP3 OPRK1 FOSB OR2T33 ADAM19 PTPN14 IFNA16 ZNF566 PCDHB9 PHAX CACNA2D4 HOXA2 GNA12 EIF4A2 ZNF519 RASA1 ROBO1 PTPN18 GEMIN5 ETV1 PI4KB EFNA5 PCDHB6 IGF2BP2 CDH6 TGFB2 BNIPL MTBP KCNB2 SCIN CKM ARHGEF12 TSSK1B PTPN2 APC LAMB4 ATF3 CERT1 PTGDR REV1 RGS18 ZNF124 ZNF32 OR2M5 TSLP NSL1 ATG12 FGF23 SERPINB12 GTF2H2 NECAP2 SYCP3 IFNB1 NRG2 MIB1 TFB2M KIF4B MARK4 PCDHB3 CNTN1 PCDHGB5 HLTF GPR25 TRIM29 GRB14 CENPK SNX2 ATOX1 PROC PDE7A SLC23A1 BPNT1 YES1 CAMK4 HJV TNFRSF11B SH2D1B IL6 SIX5 OR14I1 MEP1B RNF2 HOXA3 PIK3CA NR4A2 SDCCAG8 TNIK RGMB HTR4 ZNF146 ME2 XCL2 PFDN1 GPNMB UTP15 KIF14 ZNF12 KIF21A PPP1R13L TBX19 SCNN1A MTSS1 CDKL1 FGF4 SLC39A6 SSR2 NUP107 KCNC2 RPRM ZNF461 F2R MDM2 WNT8A PTPRZ1 RAC1 ZNF239 RGS1 CETN3 SV2C NUAK2 CCNT2 FHL2 S100A13 CP RAPGEF5 PLA2G4A PTPN6 OR2T10 PRICKLE1 CDH20 SCAMP1 POLE2 KRT6B CHML TRAF5 NDUFV2 ESRRG CYTH3 TWIST1 PMS2 MAP3K13 KCNQ3 PCDHA8 ING4 GYPC ASH1L IFNA14 OR2L8 PPIC CYP7A1 EXO1 MAP1B ZNF24 TPI1 CABLES1 SNURF PCDHB5 PIP5K1A ADCY8 FGF3 MYO7B PCDHGB2 CNOT8 LNPEP DPYS TNFSF10 TAF9 PRDM9 OR2T8 CCT3 LYZ MAFK ELOC OR2T4 RPS29 TRAF3IP3 OR14A16 CARD11 PCDHA13 RIOX2 SNRPD1 COL3A1 TERF1 AHSG RABGGTB RPS27 AGTR1 CSF1R NOP2 S100A4 LIMS1 PRKAR1B TTR PCDHB16 ROCK1 PCDHGC4 PCSK1 LAMA3 PAG1 RDH10 NEK2 SYT4 PCDHGA1 ARF6 HDAC9 ECT2 RNMT EIF3E FCGR2B WWP1 MSC ZNF529 OR2M4 VPS72 FOXA3 NLRP3 IL36R EMILIN2 PTGER2 HP1BP3 CRHBP RIT2 BMP4 NCKAP1 NDUFB9 FN1 PCDHGB6 PCDHA10 CPA6 PCDHB15

Column: CTM2-14-e1723-s002.xlsx-STab_11_fusion_genes_screen-Gene
Genes (5): BICC1 FGFR2 TMEM106B KCTD1 ROS1

Column: CTM2-14-e1723-s002.xlsx-STab_14_OncoImpact-gene
Genes (100): PALLD PCDH7 FCGR2B ARID1A SF3B1 PIK3R1 NFATC1 TNIK PDGFA ACTB NCF4 POM121 PIK3CA TPR MED15 SERPINB13 PRKCG NUP42 ATIC FN1 NEK7 CD4 SIN3A FUS FLI1 ELF3 LYN CTNNB1 ATG7 NUP205 EPHA5 GABRA6 ITGA7 CYP2A6 WAS NUP35 RUNX1T1 PRKCI DECR1 SKIL HGS PTPRB PHB2 IL13 SMARCA5 MICALL1 NCK2 TEK LAMB4 PCDH18 GHR AP2B1 CAD CDKN2A ATF3 BCL6 NUP37 CBX4 SP1 HSD17B4 LAMB2 PCDHA5 SRC HSPA6 RAC1 MAP3K14 TGFB1 PBX1 CPO ITGB3 PTPRC BRCA1 CFHR1 CDH9 SF3A1 ANGPT1 BCL2 ARF6 KRAS MYC EGR1 NCF2 GRB10 PIK3CG PTPN6 CELSR3 ACTN2 SOS1 LAMA5 PDGFRB ACTN4 NUP153 HSPA9 TP53 NOX3 POLR3B VWF MMP21 RECQL4 JAK2

Column: CTM2-14-e1723-s002.xlsx-STab_16_target_seq_panel_valid-locus
Genes (44): NUP42 SGK2 SIN3A ELF3 SF3B1 NF1 PIK3CA RB1 TP53 SF3A1 CDKN2A MYC SP1 IDH2 GNAS HNF4A MSH3 KEAP1 PDGFRB SKIL RET CDH9 NRAS PBX1 KRAS ATM NUP153 JAK2 IDH1 BCL2 SERPINB13 MSH6 ARID1A TSC1 SMAD4 PCDH18 FOXP1 PBRM1 BAP1 ACTN4 CREBBP YEATS4 CTNNA2 CTCF

Column: CTM2-14-e1723-s002.xlsx-STab_16_target_seq_panel_valid-Pos_CNA_controls
Genes (15): CDH9 SKIL RET BCL2 NUP42 MYC PDGFRB PIK3CA SERPINB13 PBX1 YEATS4 SMAD4 CDKN2A MSH3 ARID1A

Column: CTM2-14-e1723-s002.xlsx-STab_17_somatic_mut_valid-Hugo_Symbol
Genes (18): PBRM1 SMAD4 ELF3 ACTN4 ATM TP53 KEAP1 RB1 IDH2 IDH1 FOXP1 ARID1A PBX1 BAP1 KRAS NF1 CTNNA2 GNAS

Column: CTM2-14-e1723-s002.xlsx-STab_18_SCNAs_target_seq_valid-Gene
Genes (19): CREBBP HNF4A NUP153 CDH9 TP53 RET MYC CDKN2A CTNNA2 SF3A1 YEATS4 NRAS ACTN4 PBX1 ELF3 PCDH18 SERPINB13 SGK2 PDGFRB

Column: CTM2-14-e1723-s002.xlsx-STab_19a_HuCCT1_PBX1-res_HuH28_PBX1_wt_log2FC1_pdaj0; CTM2-14-e1723-s002.xlsx-STab_19d_HuH28_PBX1-res_HuH28_PBX1_wt_log2FC1_pdaj0
Genes (70): TRPV6 RPL23A FAN1 RPS20 RECQL4 COX15 EMILIN3 CERKL F2RL1 SMIM19 MELTF MRPL57 TMEM200B CFAP410 BCAR3 MMP14 SLC9A3 RPS24 REV1 DCBLD1 SPIDR NPPB TACSTD2 TMEM120B COL4A1 EGR1 ADGRF3 SCD TSEN54 NNT PAQR5 RPL9 MAL2 EPCAM TM4SF1 SPINT1 RPE65 PRR29 KRT19 DENND1C FAAP20 PBX1 KMO MMP19 POLR2B EIF4B PLAU CYBA FAM228B IPPK PROB1 UBN1 SCYL1 NFATC3 MXRA8 RPL6 KRT81 KDM1A TIMP1 RPL13A CRLS1 LYPD1 KRR1 LAMA3 C6orf120 CSGALNACT1 SPTB FEM1B KRT8 SLC24A5
